Source: Rummagene, which extracts columns of genes from supplementary tables. Genes are given as human symbols even where the study used another organism, and not in the table's order.

Genes (1362): PALLD, VPS4B, PRKAB2, IFI44, CCT6A, ADGRA3, PLAG1, ZBED4, MGLL, CDC7, RFC2, CDH4, PIMREG, OLFML3, TMEM154, BTN2A1, C3orf52, MTFR2, NCAPD3, KIFC1, SYNE1, CASP4, GINS3, HK1, TMEM38B, RECQL4, ELOVL6, BLOC1S3, AVPI1, TGFB3, LIMA1, CENPE, NTN4, SLC35D1, VNN2, BST1, WDHD1, CCNE2, EDNRA, WT1, ANXA3, RCHY1, GPATCH4, PCOLCE2, IMPDH2, XIAP, KIF2C, CFI, PECAM1, PPP1R3E, ZDHHC14, MST1, EAF2, CALD1, CITED2, LHX1, DNMT1, MCMBP, MBD5, PIGZ, NLRC5, TNFRSF11B, ENC1, JARID2, STIM2, ALX1, FIGNL1, PAM, SFXN3, MAST4, IGFBP6, PAGR1, CLSTN2, BPI, HTRA1, SUV39H2, WDR37, CPA3, CKB, TLR1, CENPW, CDKN3, ATP6V0A2, MDFIC, GPX3, PDZD2, PTBP1, CD1D, SLC6A15, PTPRF, PGAP1, EPG5, TBC1D24, PTPN9, PDGFRA, WDFY2, KIT, APEX2, PRAG1, NDC1, DHRS13, LSAMP, TET1, MACIR, TXNDC16, CENPK, STX12, ZNF217, PTGR1, GAS6, SLC17A5, FEN1, PABPC4L, CDC37L1, IGFBP5, FAR1, EFHD2, NRGN, WDR4, GLCCI1, CCDC107, SH3BGRL3, CDC6, IRX1, GPHN, DPY19L3, CDC25C, RAB3B, LIFR, FGF1, PIK3AP1, KCTD10, SLC6A16, KIF22, ZCCHC18, DSCC1, MGP, TRIM21, MTFP1, SERINC3, NDC80, TPD52L1, TOP2A, ZIC2, RELN, ACTG2, OCIAD2, PLEKHO1, LRRC1, GADD45A, PPP1CC, SH3RF3, FBXL13, CYP2R1, LRR1, THSD7B, BMF, SOCS6, TYRP1, MRPS2, PLSCR4, BORA, TLE3, DUSP3, CHAF1B, HECA, PSAT1, SLC9A1, MASTL, SMIM15, AOPEP, WNT5B, RFXAP, RAB11FIP5, ZSCAN30, UPP1, CNST, KIF20B, DUSP4, XTBD1, AKIP1, CAPRIN2, CDK2, ANKRD28, DBF4, LAMP3, DORIP1, ZGRF1, TMCO6, CEP152, RIOX1, TNFAIP3, HINT3, SPRY4, NUDT15, MAPK9, SLC7A2, SQSTM1, VRK1, RBM7, LRRC17, BMP4, HEBP1, P4HA3, DENND2A, BEX2, PBX1, SELENOP, CDKN1A, CCN2, CA11, AGO3, NIBAN1, FZD2, CLIP1, NFIB, ABTB3, KNL1, SAC3D1, ZNF587B, ABHD16A, GINS2, IRAK4, TP53I3, FJX1, SKA3, RNF38, QPCT, MAFB, FBXL2, MMP3, ACTA2, FSCN1, SSBP2, ACBD5, GMNN, POSTN, GEMIN4, RBBP4, GMPPB, PLGRKT, DNASE1L1, UBASH3B, MATN2, LMNB1, ENPP2, AMOTL1, PELI2, TSHZ1, FLNA, SPON2, POLQ, C1orf198, STIL, RPUSD4, RHEBL1, DCUN1D3, PYGB, DNMT3B, PABIR2, FLOT1, KDM2B, MYO10, TGFB2, DACT1, COQ9, SLIT2, SAMD4A, UNC13A, FBXO25, CIT, SUSD1, RIGI, GNG5, ACSS3, MGAM, ROR1, COL18A1, PARP3, REXO2, ZNF610, STK26, HELLS, FOS, METTL15, ECI2, H4C3, JMY, SMC2, GBP1, RPL39L, MOXD1, MIS18A, EXOC3L2, CAVIN2, ZNF423, CENPQ, FANCA, RBKS, ADGRL4, BLM, THAP2, MFSD6, RFC3, ZNF519, HJURP, CCNYL1, SACK1D, HTR2B, C4orf46, PELI1, MRAS, UNG, SLC2A11, PSRC1, GALNT16, PXDN, RPA1, TPM2, CCDC121, FST, TMX4, HMGB1, BRCA2, HNRNPD, JUN, CARD6, PDE4D, THAP10, NANOS1, PHB2, ALDH8A1, FUCA1, H2AX, CD276, MND1, APH1B, ETV4, ODF2, PLSCR1, CHTF18, GALNT15, CSRP1, TESC, KIF4A, SLC38A2, PRC1, TSPAN11, RCN3, PBK, ACVRL1, DUSP22, ZBTB2, TIMM21, MRPL33, HNRNPAB, DISP1, MYO1E, GLI3, JMJD4, MCAM, CEP55, TIAM1, CDC45, SH3BGRL, RAB11FIP1, SLC5A3, COQ10A, CCNB1, CORO1A, BPGM, PCSK1, P4HA2, SLCO4A1, KCNK2, UBALD2, NEDD4, TCEAL3, DDIAS, COL3A1, SYS1, CAV1, NPTX2, FILIP1L, ZC2HC1A, NEK2, PDE4DIP, PHLDB2, SLC27A5, TPD52, CDK1, STARD8, SPPL2A, CDCA3, CCNF, SLC25A6, HOXC6, BCAR3, L1CAM, ATG7, LAPTM4B, ADHFE1, TYMS, LRP8, MEOX1, AURKB, ETV5, SGO2, ARMC9, SGK1, INTU, PIF1, PLA2G15, AOX1, ZNF281, PSG5, NUB1, NEO1, C2CD2, PXYLP1, ZYX, GOPC, SFT2D2, GPSM2, UAP1, GLS, ARL13B, SLC44A3, BFSP1, ANKRD44, TBCB, SETBP1, SKA1, CFAP184, HEG1, CCHCR1, SCN1B, PRSS23, ELL2, PLK2, YPEL3, TICRR, UBE2T, RPGRIP1L, IGFBP3, DDAH1, SLC25A5, SHC4, ZNF581, EHD3, PCDHB6, FANCI, TACC2, ABCC10, PAMR1, PTPRM, TOPBP1, NUF2, MMAA, FANCC, ARAP3, POLA2, SULF1, CREB3L4, VAT1, DLG1, LIN9, POLR3G, AP3M2, PDE10A, EFNB2, IL1R1, TNFRSF12A, TAF13, TMEM97, CALB2, FGFBP3, BACH2, SLC27A3, FBL, SACS, COL1A1, H2BC5, MDFI, HSD17B1, ST3GAL6, GLA, IL6R, MPP4, S100A2, NASP, TRAPPC6B, ID1, RAD51AP1, RGS3, SPOPL, FOXRED1, LIN37, CHSY1, CCDC138, NET1, STN1, TMCC1, ZFP36L1, DYNLT2B, CCNA2, PWP2, ZDHHC23, RCAN2, HHEX, RNF128, GLIPR1, GMPR, MAMLD1, POLD3, POLA1, RMI2, DHRS7, ERCC6L, NAV3, RCC1, TCF19, DEPDC1B, FIG4, ZNF273, LYRM2, JAG1, PINK1, CENPH, PDIK1L, NUSAP1, MT2A, MYBL2, KIF11, EXOSC2, FGGY, NCAPG, DNAJB4, MAP2K3, VRK3, FBXO5, ZNF880, NEK6, GTSE1, ARL6IP6, EZH2, LZTS3, SCAND3, MAP1S, CEP128, UBXN6, TDRD7, CTSC, RGMB, ATP5IF1, DCLRE1B, PICALM, GDF15, CCDC34, RADX, DKK2, CAND2, IFIT1, SPRED1, EGR1, HHAT, GNPTAB, DRAM1, PPA2, CTHRC1, PRDM1, NQO1, VCAN, ATOH8, PARP1, HMGA2, C10orf88, LBH, NID1, MCM10, SMPD1, ZNF256, CHD7, YEATS4, KDELR2, BABAM2, GUSB, DNA2, BAHD1, GPC3, DAGLB, TMT1A, GCC2, NRCAM, TAP1, IGFBP7, PTPRC, TMTC4, P3H1, ART3, STK38L, NOG, ZSCAN5A, CAMSAP2, MYH9, DEPDC1, MGST2, MARS2, CEP72, RAB29, UBE2C, IER5L, ZCCHC10, TMEM71, CLIP4, POLE, PRR11, CDCA7, DNAAF4, RAP2B, NID2, MSRA, LMNB2, LRRC45, CDKL3, BATF3, DCBLD2, IRF1, DERA, NOLC1, GPNMB, HNRNPM, SLC25A40, ALOX5AP, H2AZ1, PALMD, SLC22A4, SASS6, PARPBP, TMEM35A, F2RL2, SAT1, CDC42SE2, ASPM, SRGN, PPARA, HSF2BP, MSH6, IRX2, VEPH1, DAPK3, TUFT1, LBR, TRABD2A, SLC16A4, NPM1, DAAM2, LGALS3, AMPD3, PLAT, ORC1, HAUS5, CDT1, SHISA5, MFSD2A, GPD1L, IFIT3, SLF2, ZNF816, PRXL2A, HAUS6, CCDC9B, DIO3, G2E3, SSRP1, CHAF1A, SRSF2, MYLK, CORO6, PCBD1, PTGFRN, APOLD1, SLC7A5, KIF23, F3, FH, HMGB2, NT5DC2, ATP9A, ANAPC13, LNX1, NMRK1, C2orf76, EXOSC6, PLAU, SLC20A2, ERCC6, FAM241A, KRT81, STK17A, PFAS, ENOX1, BMPER, PMEPA1, C1S, ZCCHC14, SLF1, SMC4, PTDSS1, TMEM98, POC1A, PDZRN3, C8orf48, ERICH5, GRIN2A, REV3L, MOK, TLE1, INPP5F, DCLK2, NUP107, PRR16, LAMB3, ADAMTS6, TUBG1, DDX60L, DMD, NYNRIN, ETFDH, LPCAT1, LYRM9, FAM228B, ZNF804A, ESPL1, ST3GAL1, ALDH3B1, JAZF1, TIPIN, RRAS, PHKA1, OSBPL1A, AMOTL2, TBC1D2B, CDC42EP3, EXTL2, SNX30, CAVIN1, CCR1, CYLD, HEY1, DST, FDX2, FHL2, CSKMT, CNN2, RACGAP1, CDKN1C, NINJ1, FAHD2A, HMGCL, SYCP2, CMTR2, GATA3, RFC5, TIPARP, TMEM144, LYPD6B, PAPSS2, LNP1, PDP1, CRMP1, SORL1, ZDBF2, SLC67A1, NFATC3, GBP3, UBL3, CDS2, CRISPLD1, ADAMTS1, ASF1B, RRM1, PER2, DHFR2, SNX33, RPL22L1, FADS3, NNMT, BUB1, AJUBA, MKI67, RBM24, SNX10, ANPEP, NIPAL3, NT5C, PHF19, MYOF, MTCL1, COL5A1, AMIGO2, MICAL2, HNRNPA3, CAD, ACOX2, ICAM3, RGS7, SFXN2, ATP13A3, PAICS, RELB, SEPTIN6, CLDN1, PCDH18, TMPO, GPC4, IFIT2, DAB2, SRXN1, ENG, CENPF, FN1, ACTN1, CDC25B, ABHD4, PLK4, NUP35, ATAD2, LTBP2, MVP, STING1, SMURF2, SLITRK4, TMEM40, MOB2, CREBRF, DDR1, C1orf54, RBMX, PTPRJ, ZWILCH, RBMS3, FTH1, GBGT1, FIS1, RNFT1, C1orf21, RCAN1, H1-2, CKAP2L, SRPK1, CEMIP, PANX1, ZSCAN16, PAQR6, SFR1, BTN3A3, TNFSF13B, BEND3, CALHM5, PRICKLE1, TLE4, CYP26B1, ATP8B1, CDC42EP5, PPP1R3B, TNFAIP1, FXYD5, EFR3B, CHML, BCDIN3D, RNASEL, OAS1, LEAP2, NRARP, NR2C2AP, NEDD9, SLC35E4, ASRGL1, TRAM1L1, NFIA, SSR3, PPM1H, HRH1, AGPAT5, MELK, MAP9, TARBP1, APOBEC3B, TIMP2, NIPSNAP3B, RAB23, FLRT3, PITPNC1, ATP6V1A, TGFBR1, KNSTRN, SYT14, DDX47, PHLPP1, MLF1, CDCA5, RND3, LYAR, COLEC11, SLC41A2, CENPA, BBS4, CTSO, MEAK7, HMMR, TSEN2, SYTL2, GALNT13, SULT1E1, PDGFA, CD274, GSE1, BBX, CA8, ITGB3BP, MYC, PTPRE, LDOC1, ECM1, HEMK2, SEMA3C, ADSS1, NT5E, SLC44A1, PSG4, CDCA2, IL31RA, PSMC3IP, GPR158, MCM7, RAD54L, PRR5L, CCDC18, TBC1D23, PLA2G4C, TBC1D2, EDN1, TBC1D4, SETD7, IQGAP2, GBE1, ABL2, ZWINT, ATP7A, SP100, AMN1, FOXM1, PLPP3, CKS2, DECR1, PTPN22, MYBPC2, HECTD2, H4C8, ABCA5, FBXO43, USP1, TMC6, KIFAP3, NEDD4L, CLEC3B, NUP88, SQOR, ITGBL1, ID2, SHROOM4, CGN, MARCKSL1, CYP24A1, BNC2, VGLL2, RHOBTB3, RAB15, PRKAR2B, DTL, IL18R1, APOBEC3G, BRCA1, CASP1, SMCHD1, SEMA3F, ORC6, SMIM3, ZBTB38, NRIP3, ATG4A, CCDC3, BAZ2B, FGFR1, ILF3, ETS1, CDC25A, MERTK, TMEM170A, METRNL, CREB5, PDXP, TMEM178A, TACC3, FADS1, NPR3, FAM241B, ZFHX2, CMSS1, WDR76, SHCBP1, PCNA, CDCA4, ADAM9, PRUNE2, CHMP2B, CCN1, LNPEP, PLPP2, SLC25A20, NXN, MEX3A, SMPDL3A, CLU, ADD3, SVIP, PPIH, NUP85, VGLL3, SLC2A3, SCG3, DKK1, ERF, HBEGF, SPP1, COXFA4L3, KCNJ2, PLCB4, ZNF792, ALG8, HCFC1R1, VGF, CORO1C, MARCHF4, RRAGC, CENPM, MANEA, TRIP10, RUVBL1, OXTR, GTF3C4, MAD2L1, SLC6A8, FRAT1, POLD1, VPS41, ZBTB20, MCM3, KCTD21, XRCC1, GGH, SERPINB7, SHC3, LIMS1, PCDHB7, SP140L, EXO1, PGM2L1, CCDC69, SLC39A11, TSHZ3, PRPH2, GINS1, LRP11, DNAJB2, DHRS11, NCOA7, PPP1R18, ERAP2, DDX21, VPS26C, BUB1B, COLEC12, CENPU, COMMD8, BDNF, TGFBI, TMEM44, GPD2, MAP2, TRIO, TRIP13, DNM1, UBR7, PNPLA8, NEIL3, OIP5, IDH2, TRIM23, LITAF, SERPINE1, MCM6, RRAS2, ANKRD55, RRAGB, FAM219B, BTD, NRIP1, TAGLN, HCRTR2, PTPRD, PIK3C2B, SEMA3A, TRIM28, FIRRM, ASAP2, UBR1, IRF2BP2, PTPDC1, ADAM12, VDR, TLE2, TRAF5, POLR3K, RFC4, TMEM200A, MAP3K7CL, DAXX, NEMP1, GDPD5, RMI1, NCAPD2, CKAP2, HYKK, PKNOX2, TFDP1, NCAPH, CENPN, CYP2S1, TMEM256, PPP1R14C, AURKA, PAQR4, ANGPT2, ICAM1, C19orf12, CD58, PIERCE2, FANCD2, SERINC5, ALDH3A2, SAYSD1, OSMR, SRPX, ITGA3, PLD3, SYBU, NT5DC3, UBE2E2, ARNT2, INPP4B, DEK, NABP1, HNRNPC, TXNRD3, SCG5, OPTN, FAM89A, RAB32, UNC5B, TM4SF18, ANK3, ARHGAP11A, CBX7, NDE1, TRAP1, CACHD1, HERC4, CCNE1, GLT8D2, LRCH2, FSTL1, ERC1, PPP1R3C, JCAD, KNTC1, SGMS2, SPRING1, PTTG1, ABI3BP, TBC1D31, EEF1AKMT2, ZSCAN9, FAM13C, MRI1, GNB5, HNMT, GLRB, CRTAP, DKK3, ARHGAP42, PXMP2, PGP, COL1A2, MCM2, ADM, ETV1, ARL4C, HSPA1A, PEX6, SUPT3H, RBPJ, VPS8, RDH10, MCM5, CCDC80, E2F8, LACC1, RPS6KA5, PKN3, DKC1, THSD4, PPIC, RFWD3, POC1B, DLGAP1, BIRC5, RNASEH2C, TPM1, RAD51, ALPK1, CRYL1, KCTD12, TGFBR3, MSTN, WWTR1, CEP112, SH2D5, LRRC4C, FOXC1, MMD, EMP3, ABHD5, PLAAT3, NXF3, GSDME, HAUS4, CFLAR, LMO2, DTYMK, GCNA, ANKRD12, KRTAP2-3, ZNF385D, LY96, CIP2A, ZNF93, NCAPG2, PRIM1, GRAMD2B, WDR7, CCND1, C5orf34, ADGRL2, CYP1A1, FOXF1, OSBPL6, CSE1L, CA2, CSAD, NEXN, SPC25, SLC25A11, SIK1, IGSF21, ECT2, ZFP36, RAP2C, GNPDA1, TMEM140, ATP5MC1, BEX1, SP110, CRH, TRO, TXNIP, POR, SLC2A12, GOLGA7B, DDX3Y, SLC31A2, BCL2L12, TBC1D8, DNM3, MCM4, GLIS3, TMEM117, LIG1, CENPV, GPR155, CDC20, MNS1, NOP56, SPTAN1, BEND6, DONSON, BCKDK, FANCF, CCNB1IP1, MBNL2, RRM2, UGCG, KANK2, CD82, HEY2, KIF14, CRY1, TECPR2, RPL28, SAMD9, CEMIP2, ZNF100, GARRE1, ADAMTS5, FCHO2, KIF15, NR1H3, PASK, MAP2K1, HAUS8, PHLDA3, CLCN4, C3AR1, FRMD6, CDCA8, ZNF182, PCLAF, MAN1A1, DDX39A, SDF2L1, IRF3, ANXA1, ELOVL2, CENATAC, MB21D2, SCARA5, MYO1C, POLE2, SHMT1, EFCAB11, ZIC1, LY6K, TSPO, GBP2, ZSCAN31, SMAD6, C11orf58, RNASEH2A, EFHC1, UBL7, MYBL1
Column: jciinsight-7-152293-s006.xlsx-Sheet1-Supplementary_Table_1
Caption: Supplemental table 1

Paper: PMC8986087
